Gene lists read by software from the paper's tables and supplementary files (Rummagene). Names were converted to human gene symbols, whatever the organism studied; row order is not kept.

Genes (15): MRC1, IL12B, IL6, TLR4, TNF, ESR2, IL1B, CCL2, ACTB, GPER1, ARG1, IL10, IL1RN, CD163, ESR1
Column: 10753_2018_763_MOESM4_ESM.docx-0-Gene
Caption: to the manufacturers’ instructions. Total RNA concentration in samples was determined by using Nanodrop ND-**1**  (DOCX 16 kb)

Paper: PMC6061028
